Source: Rummagene, which extracts columns of genes from supplementary tables. Genes are given as human symbols even where the study used another organism, and not in the table's order.

Genes (8): CD2, C4A, C5, CYRIB, CD4, C7, C6, CD6
Column: brainsci-07-00021.nxml--Initial_Site_of_Injury
Caption: years (range 15–66 and 39 for controls (range 19–68). Patient demographics are summarized in **Table 1**  Patient DemographicsC5C6C4T9T5T4T12T11C8T7/T8C7L1C4/C5

Paper: PMC5332964
